Paper: PMC5868303
Gene lists read by software from the paper's tables and supplementary files (Rummagene). Names were converted to human gene symbols, whatever the organism studied; row order is not kept.

Column: data_sheet_1.DOCX-0-Gene
Caption: Click here for additional data file
Genes (8): IGHMBP2 CNTNAP1 B3GALNT2 MTTP SPG11 MED25 SQSTM1 TIA1
